Paper: PMC3626076
Source: Rummagene, which extracts columns of genes from supplementary tables. Genes are given as human symbols even where the study used another organism, and not in the table's order.

Column: v1.xml-Table_2-Gene_Symbol
Genes (11): TMPRSS11D LTBP1 KRT34 RHCG S100A12 CRISP3 CNTNAP2 ADH1B CHAC1 KRT13 FOSL1

Column: v1.xml-Table_4-Unnamed_0
Genes (17): SP1 FOXD1 NFIL3 FOXF2 NKX3-1 IRF1 SRY CREB1 FOXI1 MEF2A NFKB1 TBP RELA IRF2 HNF1A TF SOX9
